Paper: PMC9217532
Gene lists read by software from the paper's tables and supplementary files (Rummagene). Names were converted to human gene symbols, whatever the organism studied; row order is not kept.

Column: 4759172.f1.txt--Unnamed_3
Caption: The ceRNA data associated with BICC1  Click here for additional data file
Genes (548): AAK1, ABCA1, ABHD13, ABHD17B, ACOX1, ACSL4, ADAM10, ADAM9, ADAMTS5, ADGRL2, ADO, AEBP2, AFF4, AHR, AK2, AK4, AKAP11, AKT3, ALDH3A2, ALDH5A1, ANGEL2, ANKRD12, ANKRD28, ANKRD50, AP1S2, AP4E1, APAF1, ARFGEF3, ARHGAP12, ARHGAP18, ARHGAP5, ARID4A, ARID4B, ARL13B, ARMC8, ARRDC3, ASAP2, ASCC3, ASH1L, ATG5, ATP13A3, ATP1B1, ATP2B1, ATRX, ATXN3, AZIN1, B4GALT6, BBX, BCAT1, BCL11A, BCL11B, BLOC1S6, BNIP2, BNIP3L, C1orf21, C21orf91, C5orf24, CACUL1, CALD1, CAMTA1, CASP3, CAV2, CBFB, CCDC186, CCDC68, CCNJ, CCSER2, CD2AP, CD44, CDC14A, CDK14, CDK17, CDK6, CELF2, CEP170, CEP55, CFL2, CGGBP1, CHD6, CHIC1, CHM, CILK1, CLIC4, CLIP4, CLOCK, CMTR2, CNOT6, CNOT6L, COL4A4, CPD, CPEB2, CPEB3, CPEB4, CREB1, CREB5, CREBRF, CRIM1, DCAF10, DCBLD2, DCP1A, DCP2, DCTN4, DCUN1D1, DCUN1D4, DDX3X, DDX46, DDX6, DENND5B, DICER1, DMXL1, DNAJC27, DST, DYRK2, E2F3, EBF3, EEA1, EEIG2, EFCAB14, EFNB2, EFR3A, EGFR, EIF4E, EIF5A2, ELAVL2, ELK4, ELOVL2, ELOVL6, ELOVL7, EPC2, EPDR1, EPM2AIP1, EPS15, ERBB4, ERBIN, ERG, ERLIN1, ESYT2, ETNK1, ETS1, ETV1, EXOC5, EYA4, FAF2, FAM107B, FAM117B, FAM120A, FAM135A, FAM13B, FAM169A, FAM217B, FAM8A1, FBXO28, FBXO33, FEM1C, FEZ2, FGD4, FHIP2A, FIGN, FMR1, FN1, FNBP1L, FNDC3A, FNDC3B, FOXP1, FRMD6, FRS2, FRYL, FSD1L, FUT4, FZD6, GAB1, GALNT3, GALNT7, GCC2, GINS1, GLCE, GLS, GMFB, GNG12, GOLM2, GOLT1B, GPAM, GPD2, GPM6A, GPR180, GXYLT1, HECTD2, HIPK1, HIPK3, HIVEP2, HOOK1, HYCC1, IFNAR1, IKZF2, INHBB, INO80D, INTS6, IPO5, IPO7, IPO8, IRF2BP2, ITGAV, ITGB8, ITPRID2, JCAD, JMY, KBTBD6, KBTBD8, KCTD20, KIAA1549, KIF1B, KIF5C, KLF12, KLHL28, KMT2C, KMT2E, KPNA3, KPNA5, KRR1, LAMP2, LASP1, LCLAT1, LCOR, LCORL, LDLR, LDLRAD4, LGR4, LIN54, LPGAT1, LPP, LRP6, LRRC58, LYSMD3, MACIR, MAGT1, MAP3K1, MAP3K2, MAP3K20, MAP3K7, MARCHF5, MBNL1, MBNL2, MCL1, MDFIC, MDM4, MET, METAP1, MFAP3L, MID1, MIER1, MIER3, MINDY2, MKLN1, MKNK2, MLLT10, MME, MMS22L, MOB1B, MOB3B, MON2, MOSMO, MOSPD2, MPP7, MRS2, MSANTD4, MTDH, MTMR12, MTMR9, MTPN, MXD1, MYB, MYBL1, MYCBP, MYLIP, MYO5A, MYO9A, N4BP2, NAA15, NAA25, NAA30, NAA50, NAMPT, NCKAP5, NCOA1, NCOA2, NCOA7, NFAT5, NFIA, NFIB, NIP7, NLK, NOM1, NR3C1, NRCAM, NRIP1, NUFIP2, NUMB, NUP58, NUS1, OCRL, ONECUT2, OSTM1, OTUD4, OTUD7B, OTULIN, PAG1, PAK2, PALLD, PAN3, PANK3, PAPPA, PAPSS2, PARD6B, PCDH7, PDCD6IP, PDE4D, PDE7B, PDIK1L, PDLIM5, PDS5B, PEAK1, PGM2L1, PHF3, PHF6, PHTF2, PIGK, PIK3C2A, PIK3R1, PIKFYVE, PKN2, PLAG1, PLCB1, PLPP3, PNPO, POLR1B, POU2F1, PPP1R15B, PPP1R9A, PPP6C, PPP6R3, PRKACB, PROX1, PRRG1, PSD3, PTAR1, PTCD3, PTEN, PTGFRN, PTGS2, PTPN4, PTPRJ, PURA, PURB, PWWP2A, QSER1, RAB11A, RAB11FIP2, RAB14, RAB18, RAB21, RAB23, RAB30, RAB3IP, RAB8B, RAD1, RAD23B, RALGAPB, RAP2C, RAPGEF2, RASA1, RAVER2, RBM25, RBPJ, RCHY1, RECK, REEP3, REV3L, RFX7, RGMB, RICTOR, RIT1, RLIM, RND3, RNF217, RNF38, RNMT, ROCK2, RPL37, RPS6KA3, RPS6KA5, RPS6KB1, RREB1, RSBN1, SACM1L, SACS, SAMD8, SATB1, SATB2, SCAMP1, SCARB2, SCML2, SEC62, SECISBP2L, SENP6, SERBP1, SERP1, SERTAD2, SESN3, SESTD1, SGMS2, SGTB, SHPRH, SIX4, SKA2, SLAIN2, SLC12A2, SLC1A2, SLC25A36, SLC35F5, SLC36A1, SLC38A1, SLC38A2, SLC39A10, SLC46A3, SLC4A7, SLK, SMAD2, SMAD4, SMCHD1, SNTB2, SNX16, SOCS5, SOCS6, SON, SORL1, SOS1, SOWAHC, SP4, SPIN4, SPOPL, SPRTN, SPTLC2, SPTY2D1, SREK1, SSR3, SSX2IP, STAG1, STIM2, STOX2, STRN, SUCO, SUZ12, SYNRG, SYT1, TANC1, TBL1XR1, TCAIM, TCF12, TET1, TET2, TGFBR2, TM9SF3, TMCC1, TMEM123, TMEM167A, TMEM170B, TMEM192, TMEM245, TMEM263, TMEM50B, TMEM64, TMEM87B, TMF1, TMTC3, TNFRSF10B, TNKS, TNPO1, TOGARAM1, TOMM70, TP53INP1, TRIM2, TRIM23, TRIM44, TRIM59, TRPS1, TSC22D2, TTC3, TTPAL, TWF1, U2SURP, UBA6, UBE2D1, UBE2G1, UBE2K, UBE2W, UBE2Z, UBL3, UBN2, UBR1, UBR3, UBTD2, UBXN2A, UBXN4, UBXN7, UNKL, USP14, USP15, USP24, USP25, USP31, USP46, USP6NL, VANGL1, VEZF1, VEZT, VGLL3, WASHC4, WASL, WDFY3, WDR36, WEE1, XPR1, XRN1, YAF2, YES1, YOD1, YTHDF3, ZBED6, ZBTB18, ZBTB21, ZBTB33, ZBTB38, ZBTB44, ZBTB8A, ZC3H11A, ZDHHC17, ZFHX4, ZFP1, ZFX, ZHX1, ZMYND11, ZNF148, ZNF207, ZNF217, ZNF304, ZNF518A, ZNF714, ZNF800

Column: 4759172.f1.txt--Unnamed_4
Caption: The ceRNA data associated with BICC1  Click here for additional data file
Genes (547): AAK1, ABCA1, ABHD13, ABHD17B, ACOX1, ACSL4, ADAM10, ADAM9, ADAMTS5, ADGRL2, ADO, AEBP2, AFF4, AHR, AK2, AK4, AKAP11, AKT3, ALDH3A2, ALDH5A1, ANGEL2, ANKRD12, ANKRD28, ANKRD50, AP1S2, AP4E1, APAF1, ARFGEF3, ARHGAP12, ARHGAP18, ARHGAP5, ARID4A, ARID4B, ARL13B, ARMC8, ARRDC3, ASAP2, ASCC3, ASH1L, ATG5, ATP13A3, ATP1B1, ATP2B1, ATRX, ATXN3, AZIN1, B4GALT6, BBX, BCAT1, BCL11A, BCL11B, BLOC1S6, BNIP2, BNIP3L, C1orf21, C21orf91, C5orf24, CACUL1, CALD1, CAMTA1, CASP3, CAV2, CBFB, CCDC186, CCDC68, CCNJ, CCSER2, CD2AP, CD44, CDC14A, CDK14, CDK17, CDK6, CELF2, CEP170, CEP55, CFL2, CGGBP1, CHD6, CHIC1, CHM, CILK1, CLIC4, CLIP4, CLOCK, CMTR2, CNOT6, CNOT6L, COL4A4, CPD, CPEB2, CPEB3, CPEB4, CREB1, CREB5, CREBRF, CRIM1, DCAF10, DCBLD2, DCP1A, DCP2, DCTN4, DCUN1D1, DCUN1D4, DDX3X, DDX46, DDX6, DENND5B, DICER1, DMXL1, DNAJC27, DST, DYRK2, E2F3, EBF3, EEA1, EEIG2, EFCAB14, EFNB2, EFR3A, EGFR, EIF4E, EIF5A2, ELAVL2, ELK4, ELOVL2, ELOVL6, ELOVL7, EPC2, EPDR1, EPM2AIP1, EPS15, ERBB4, ERBIN, ERG, ERLIN1, ESYT2, ETNK1, ETS1, ETV1, EXOC5, EYA4, FAF2, FAM107B, FAM117B, FAM120A, FAM135A, FAM13B, FAM169A, FAM217B, FAM8A1, FBXO28, FBXO33, FEM1C, FEZ2, FGD4, FHIP2A, FIGN, FMR1, FN1, FNBP1L, FNDC3A, FNDC3B, FOXP1, FRMD6, FRS2, FRYL, FSD1L, FUT4, FZD6, GAB1, GALNT3, GALNT7, GCC2, GINS1, GLCE, GLS, GMFB, GNG12, GOLM2, GOLT1B, GPAM, GPD2, GPM6A, GPR180, GXYLT1, HECTD2, HIPK1, HIPK3, HIVEP2, HOOK1, HYCC1, IFNAR1, IKZF2, INHBB, INO80D, INTS6, IPO5, IPO7, IPO8, IRF2BP2, ITGAV, ITGB8, ITPRID2, JCAD, JMY, KBTBD6, KBTBD8, KCTD20, KIAA1549, KIF1B, KIF5C, KLF12, KLHL28, KMT2C, KMT2E, KPNA3, KPNA5, KRR1, LAMP2, LASP1, LCLAT1, LCOR, LCORL, LDLR, LDLRAD4, LGR4, LIN54, LPGAT1, LPP, LRP6, LRRC58, LYSMD3, MACIR, MAGT1, MAP3K1, MAP3K2, MAP3K20, MAP3K7, MBNL1, MBNL2, MCL1, MDFIC, MDM4, MET, METAP1, MFAP3L, MID1, MIER1, MIER3, MINDY2, MKLN1, MKNK2, MLLT10, MME, MMS22L, MOB1B, MOB3B, MON2, MOSMO, MOSPD2, MPP7, MRS2, MSANTD4, MTDH, MTMR12, MTMR9, MTPN, MXD1, MYB, MYBL1, MYCBP, MYLIP, MYO5A, MYO9A, N4BP2, NAA15, NAA25, NAA30, NAA50, NAMPT, NCKAP5, NCOA1, NCOA2, NCOA7, NFAT5, NFIA, NFIB, NIP7, NLK, NOM1, NR3C1, NRCAM, NRIP1, NUFIP2, NUMB, NUP58, NUS1, OCRL, ONECUT2, OSTM1, OTUD4, OTUD7B, OTULIN, PAG1, PAK2, PALLD, PAN3, PANK3, PAPPA, PAPSS2, PARD6B, PCDH7, PDCD6IP, PDE4D, PDE7B, PDIK1L, PDLIM5, PDS5B, PEAK1, PGM2L1, PHF3, PHF6, PHTF2, PIGK, PIK3C2A, PIK3R1, PIKFYVE, PKN2, PLAG1, PLCB1, PLPP3, PNPO, POLR1B, POU2F1, PPP1R15B, PPP1R9A, PPP6C, PPP6R3, PRKACB, PROX1, PRRG1, PSD3, PTAR1, PTCD3, PTEN, PTGFRN, PTGS2, PTPN4, PTPRJ, PURA, PURB, PWWP2A, QSER1, RAB11A, RAB11FIP2, RAB14, RAB18, RAB21, RAB23, RAB30, RAB3IP, RAB8B, RAD1, RAD23B, RALGAPB, RAP2C, RAPGEF2, RASA1, RAVER2, RBM25, RBPJ, RCHY1, RECK, REEP3, REV3L, RFX7, RGMB, RICTOR, RIT1, RLIM, RND3, RNF217, RNF38, RNMT, ROCK2, RPL37, RPS6KA3, RPS6KA5, RPS6KB1, RREB1, RSBN1, SACM1L, SACS, SAMD8, SATB1, SATB2, SCAMP1, SCARB2, SCML2, SEC62, SECISBP2L, SENP6, SERBP1, SERP1, SERTAD2, SESN3, SESTD1, SGMS2, SGTB, SHPRH, SIX4, SKA2, SLAIN2, SLC12A2, SLC1A2, SLC25A36, SLC35F5, SLC36A1, SLC38A1, SLC38A2, SLC39A10, SLC46A3, SLC4A7, SLK, SMAD2, SMAD4, SMCHD1, SNTB2, SNX16, SOCS5, SOCS6, SON, SORL1, SOS1, SOWAHC, SP4, SPIN4, SPOPL, SPRTN, SPTLC2, SPTY2D1, SREK1, SSR3, SSX2IP, STAG1, STIM2, STOX2, STRN, SUCO, SUZ12, SYNRG, SYT1, TANC1, TBL1XR1, TCAIM, TCF12, TET1, TET2, TGFBR2, TM9SF3, TMCC1, TMEM123, TMEM167A, TMEM170B, TMEM192, TMEM245, TMEM263, TMEM50B, TMEM64, TMEM87B, TMF1, TMTC3, TNFRSF10B, TNKS, TNPO1, TOGARAM1, TOMM70, TP53INP1, TRIM2, TRIM23, TRIM44, TRIM59, TRPS1, TSC22D2, TTC3, TTPAL, TWF1, U2SURP, UBA6, UBE2D1, UBE2G1, UBE2K, UBE2W, UBE2Z, UBL3, UBN2, UBR1, UBR3, UBTD2, UBXN2A, UBXN4, UBXN7, UNKL, USP14, USP15, USP24, USP25, USP31, USP46, USP6NL, VANGL1, VEZF1, VEZT, VGLL3, WASHC4, WASL, WDFY3, WDR36, WEE1, XPR1, XRN1, YAF2, YES1, YOD1, YTHDF3, ZBED6, ZBTB18, ZBTB21, ZBTB33, ZBTB38, ZBTB44, ZBTB8A, ZC3H11A, ZDHHC17, ZFHX4, ZFP1, ZFX, ZHX1, ZMYND11, ZNF148, ZNF207, ZNF217, ZNF304, ZNF518A, ZNF714, ZNF800

Column: DM2022-4759172.nxml--Huh_gene
Caption: CCL2, COL1A1, IFIH1, CXCL10, MX1, ISG15, and IRF1 as hub genes (Figure 5(a) and **Table 1**  Topological result exploration for top ten hub genes in PPI of DEGsEGFRSTAT1IRF7CCL2COL1A1IFIH1CXCL10MX1ISG15IRF1
Genes (10): CCL2, COL1A1, CXCL10, EGFR, IFIH1, IRF1, IRF7, ISG15, MX1, STAT1
